Paper: PMC4496210
Source: Rummagene, which extracts columns of genes from supplementary tables. Genes are given as human symbols even where the study used another organism, and not in the table's order.

Column: oncotarget-06-9173-s002.xls-Sheet1-Proteins_indentified_in_all_three_experiments_with_2_or_more_unique_peptides
Caption: membrane protein besides ANO1 among the proteins with the lowest C-score (Figure 1A and **Supplementary Table 1**)
Genes (176): RPL23, MYL12B, MYL6B, HSPD1, SLC3A2, RAB1B, SLC7A5, GAR1, TUFM, DARS1, RPL24, DPM1, RPS2, SSBP1, HSPA8, HSPA9, CORO1C, RPS25, RPL26, ARPC2, HSPA1A, RPLP0, RPS11, PHB1, RPL7, OPA1, FBL, RPS15A, SRPRB, RPL14, SLC25A13, SLC2A1, PSMB1, ARF4, RPS8, FAR1, SLC25A3, PSMA1, CAND1, RPS7, ATAD3A, RPL18, RPL23A, RPS9, RPL13A, MCM3, PSMA5, TUBB4B, RPL36AL, OAT, YWHAZ, RPL27A, TMEM33, HSD17B12, RPL10A, DDX27, ATP5PO, RPL8, MYO1E, RPL11, PSMB6, EML3, SLC25A6, CTNND1, RPL19, GMPR2, RPL9, C1orf35, ARGLU1, RPS14, RPS3, EEF1A1, PSMA7, LRRFIP2, PCMT1, WDR1, MYL6, HNRNPH1, CAPZA1, RPS16, PSME3IP1, EWSR1, PHB2, TECR, HSP90B1, HSPA5, RPL10, RPS4X, RPS13, HSPB1, EMD, PSMA3, BAG2, PUF60, HSP90AB1, RPS6, RACK1, MB21D2, SF3B3, EGFR, RCN2, MGST1, RPS18, DDX41, SLC25A24, ARF3, SEC61A1, MYH9, RPL3, TMOD3, EEF1D, NUCLEOLIN, RPL18A, RPS3A, IARS1, TCP1, MDH2, TUBA4A, PRKDC, GOLGA3, PGAM5, SLC25A5, RPL27, RPL12, SFN, AK4, ACTR2, HNRNPU, RPL4, RPL13, NUP205, CAV1, PSMB3, MYO1C, SYNCRIP, RPL7A, RPL22, ALYREF, DDX5, ANO1, TPM1, RPN2, SSR4, MYO18A, RPS23, RPL17, JAGN1, SERPINH1, RPL21, PSME3, TPM3, CAPZB, RAN, ATP5F1B, ATP2A2, FLII, PSMA4, RPN1, EIF4A1, ATP5F1A, CFL1, CANX, TPM4, MYH14, PSMA6, ARF6, LMNA, RPL28, ERLIN2, ATP5F1C, TUBB, TWF1, MYH10, ATP1A1, AHNAK, RPS5
